Source: Rummagene, which extracts columns of genes from supplementary tables. Genes are given as human symbols even where the study used another organism, and not in the table's order.

Genes (11): ALK, ARHGEF10, MSH5, TERT, KRAS, HLA-C, GATA3, TET2, GPX5, PRRC2A, ESR1
Column: v1.xml-Table_3-Gene_1

Genes (10): DOCK8, CDKN2A, PRKD1, WWOX, EHMT2, MET, NF1, ATM, FLT1, ALDH1A1
Column: v1.xml-Table_3-Gene_2

Paper: PMC13510448
